Paper: PMC12823864
Gene lists read by software from the paper's tables and supplementary files (Rummagene). Names were converted to human gene symbols, whatever the organism studied; row order is not kept.

Column: fpsyt-16-1677282.nxml-Table_3-Subnetwork
Genes (5): BGN, SLC40A1, SYNM, TNIP1, VTN
